Paper: PMC12678863
Source: Rummagene, which extracts columns of genes from supplementary tables. Genes are given as human symbols even where the study used another organism, and not in the table's order.

Column: CTS-18-e70425.nxml-TABLE_2-Drug_oral_clearance_c
Genes (5): SLCO1B1 UGT1A4 CYP2C19 CYP3A5 SLCO2B1

Column: CTS-18-e70425-s001.docx-0-Unnamed_0
Genes (7): UGT1A4 CYP3A5 CYP2C19 CYP3A4 CYP2C8 SLCO1B1 SLCO2B1

Column: CTS-18-e70425-s001.docx-3-Gene
Genes (6): CYP2C19 CYP3A5 SLCO1B1 UGT1A4 CYP3A4 SLCO2B1

Column: CTS-18-e70425-s001.docx-4-Gene_Name
Genes (33): SLPI YWHAB ELF3 TPRX1 PTPN7 HECW2 SEMG2 ARL8A SULT2A1 BSPH1 TP53TG5 ELSPBP1 DNAH7 PLAA SYS1 GPR37L1 SEMG1 TMEM108 SDC4 CAAP1 LYVE1 IRAG1 LGR6 CRX CTR9 STK17B TOMM34 PABPC1L MATN4 STK4 PDE3A SLCO1C1 RBPJL

Column: CTS-18-e70425-s001.docx-6-Gene_Name
Genes (14): COX10 BIVM-ERCC5 ERCC5 TEX30 BIVM PTPN4 TDRD3 RBPJ ATP13A4 POGLUT2 EPB41L5 DCC ATP13A5 LRTM3
